Paper: PMC12211215
Gene lists read by software from the paper's tables and supplementary files (Rummagene). Names were converted to human gene symbols, whatever the organism studied; row order is not kept.

Column: 12885_2025_14498_MOESM1_ESM.xlsx-Tumor_vs_Normal-Unnamed_20
Genes (179): ATP6V0E1, WDR7, FOCAD, MED24, SLC23A2, ZBED3, DNAH8, WDR43, SACK1A, PHETA2, P4HA3, UBTD2, CNTNAP2, RAB3GAP2, TTC6, PHLPP2, EIF4A2, PTPRM, CCAR1, NUCKS1, ABL2, DIPK1A, MYLK, NFATC3, PEX7, IGF2BP3, METTL4, WEE1, RPL23A, RPL5, USP34, RPL12, RABGGTB, FASTKD4, N4BP2L1, C12orf56, ZNF157, ANKRD27, TSR1, CHD8, CNOT1, STAG2, NAV2, CYRIB, ZCCHC8, NCAPD2, NDC1, RPSA, RBMX, RPS20, COX10, IARS1, LOC102723475, PPP1R12B, IL5RA, RPL10, TCP1, PDE5A, GPN1, EEF2, TPT1, NCALD, GNL3, AMMECR1, DKC1, SIGLEC11, SLC4A10, AAK1, EIF1AX, MDGA2, DAW1, CCDC158, CKAP5, RPL18A, TEX14, MAP4K3, LAMC3, HTR2C, RPS8, DMGDH, IPO7, SGSM1, USH2A, RPS12, ADGRG7, OSCP1, ASTN2, PGS1, XPO6, UCHL5, NOP56, RALGPS2, SPMIP2, EDA, LAMB1, TEX11, TAF1D, RPL32, MAGED2, STIM1, PLCB1, MIB1, RAMP1, RPLP2, VPS13D, RPS2, PPAN, SH2D7, EIF4G1, SLC25A3, RAP1B, PRPF39, TOMM20, TNPO2, KANSL2, ALPK3, BCAP29, TBC1D19, CEP295, RPS13, RPL21, RPL7A, NOP58, RPL17, RNF149, POR, HSPA8, FAM149A, ODC1, SNX5, CTNNA1, CPEB3, RPL13A, RAD18, NOP53, CNTNAP4, RPS3, CCT6A, SCGB2B2, RPL3, SLC2A13, EVA1A, NUCLEOLIN, PTCD3, CCNB1IP1, RPL23, IL13RA1, RC3H2, TRO, PARP16, PIK3CA, DDX11, PPP2R5A, MROH5, MAGED4, TMEM167A, SOD1, KHDC4, LARGE1, ANKHD1, RPL4, EIF3A, PSD3, RASSF3, HSPA9, TMEM63C, PABPC4, TMEM107, NUDT13, MYRIP, EIF4A1, RACK1, URB1, CACNA1D, INTS7, RALGAPA1, MMP26, UBASH3B, RPL27A

Column: 12885_2025_14498_MOESM1_ESM.xlsx-Tumor_vs_Normal-Unnamed_21
Genes (181): SH2D7, EIF3A, RPS3, INTS7, SLC2A13, RPLP2, MDGA2, SPMIP2, TTC6, LOC102723475, RPL4, TCP1, SNX5, CHD8, RPS13, SGSM1, RPL32, ODC1, NOP58, CCDC158, EIF1AX, EDA, EVA1A, STIM1, EIF4A2, PABPC4, MED24, PPP1R12B, ATP6V0E1, PGS1, IGF2BP3, SCGB2B2, RPL3, P4HA3, NUCKS1, ZNF157, PLCB1, UBTD2, CEP295, CNOT1, SOD1, TBC1D19, COX10, PEX7, ALPK3, RPS8, KANSL2, PHLPP2, TAF1D, CNTNAP4, DMGDH, PIK3CA, TMEM63C, UCHL5, EIF4G1, RPL10, RAMP1, PTPRM, ZCCHC8, PHETA2, POR, RAB3GAP2, TEX11, SLC4A10, HSPA9, RBMX, RPS2, MAGED2, NDC1, TOMM20, WEE1, PPP2R5A, KHDC4, NFATC3, ASTN2, MMP26, NUDT13, RPS20, GPN1, NUCLEOLIN, LAMC3, RAD18, SLC25A3, TEX14, CNTNAP2, DNAH8, TPT1, RPL12, RPL5, FAM149A, N4BP2L1, RASSF3, FOCAD, URB1, SLC23A2, NCAPD2, ANKRD27, DDX11, DIPK1A, TMEM167A, HTR2C, IPO7, RC3H2, DKC1, OSCP1, MROH5, RPL17, RPL21, CCAR1, MYRIP, GNL3, TRO, RABGGTB, ANKHD1, CACNA1D, MAGED4, NOP56, RPL23, WDR7, NCALD, PARP16, RPL7A, WDR43, XPO6, DAW1, SIGLEC11, TMEM107, RAP1B, LARGE1, AAK1, ZBED3, BCAP29, ABL2, RACK1, STAG2, IL5RA, PRRC2B, EIF4A1, CCT6A, HSPA8, SACK1A, NOP53, MAP4K3, ADGRG7, AMMECR1, NAV2, RALGPS2, PDE5A, USH2A, PTCD3, FASTKD4, RPL13A, IL13RA1, RPS12, METTL4, UBASH3B, TNPO2, RPL23A, KLHL23, RALGAPA1, PRPF39, LAMB1, RNF149, MYLK, IARS1, TSR1, RPSA, RPL18A, MIB1, PSD3, CCNB1IP1, CTNNA1, VPS13D, RPL27A, USP34, C12orf56, CKAP5, EEF2, CPEB3, CYRIB, PPAN
